Paper: PMC3378553
Source: Rummagene, which extracts columns of genes from supplementary tables. Genes are given as human symbols even where the study used another organism, and not in the table's order.

Column: pone.0039469.s002.xls-Feuil1-TableS1_list_of_papers_in_which_the_Rab_partners_were_originally_described
Caption: of papers in which they were originally described are shown in Table 1 and **Table S1**  List of papers in which the Rab partners were originally described. (XLS)  Click here for additional data file
Genes (277): ANKFY1, MICALL2, OTOF, PRKG2, PRKCE, UNC13B, DRC4, MT3, RAB11FIP5, PI4KB, GOPC, RAB7B, KIF20A, WDR44, RAB18, PIK3R1, TBC1D30, SYP, MAP4K2, REP15, VPS33B, ODF2, BICD2, BLZF1, INPP5E, NDRG1, EEA1, YWHAQ, ERC1, RAB5C, WDR38, MYO5C, PIK3CB, SUN2, RABGAP1, MYO5B, PSEN2, CTNNB1, PLIN3, VPS52, GOLGA1, RBSN, DNAJC13, DENND5A, RAB5B, TBC1D10A, GBF1, RAB3A, RAB34, GNB1, TGOLN2, PRKCA, RAB37, RAB39B, COG6, CTBP1, DENND1A, RAB40A, TBC1D2B, RABGAP1L, PRKAR2A, GOLGA2, LRRK2, COG4, TBC1D20, ITGA5, USP6NL, TRAPPC2, RAB2B, CASP1, DYNLRB1, RAB12, RAB23, RAB32, VPS35, PDE6D, ATG16L1, GMCL1, ARHGAP1, TRAPPC9, GNAL, SLC35G2, PLEKHM2, ATG5, RAB3IL1, PIK3R4, MICAL2, RAB6C, RILP, RAB24, MADD, TRAPPC4, RAB20, RAB40B, P3H1, PIN1, INPP5B, TRAPPC3, OPTN, ITGB1, APPL1, TRAPPC10, ALS2, TRAPPC1, PSEN1, PIK3C3, BICD1, RAB3D, USP6, RIN3, GORASP1, PRKCI, ADRB2, PTGIR, CCZ1, VPS39, RNF115, RAB3GAP1, MICAL3, TRPV5, RAB41, VCL, HPS4, GNG2, RAB7A, GAPDH, PEX5L, VPS29, NSF, PIGR, RAB27A, EXPH5, VIPAS39, MYRIP, MLPH, RAC1, RAB38, TRPV6, RAB11FIP1, RAB5A, RAB2A, F8A1, OCRL, RAB6B, STXBP1, CAV1, MYO5A, RAB27B, GOLGA4, RAD51, PSMA7, RAB17, SYTL4, RIMS1, RAB11A, TBXA2R, SYN1, RAB35, CTNNA1, RIMS2, APPL2, SYTL1, RAB14, RAB30, ATG12, RAB28, TRAPPC5, RABAC1, ABCB1, MON1A, RIN2, RABEP1, TBC1D17, TBC1D25, RUSC2, SDCBP, DENND1C, CD2AP, RABGEF1, RAB43, SYTL2, RAB3B, ESPN, GCC2, RAB15, UNC13D, RAB1A, RAB11FIP4, RPH3A, RAB25, RAB3GAP2, RAB31, RAB33B, MICALL1, GOLGA5, RAB1B, RUFY1, DYNC1LI1, SYTL5, ARL6IP5, ZFYVE27, HOOK1, CCP110, RABIF, AKAP10, PCBP1, EVI5L, APBA3, ANKRD27, MICAL1, VPS26A, TBC1D3B, RAB33A, VPS11, RAB8B, RAB26, RAB22A, OSGIN2, CEP290, RAB40C, ALS2CL, USO1, RAB11FIP3, SMCHD1, AGTR1, RAB19, GOLGB1, NDE1, TBC1D7, EVI5, TBC1D10C, RABEPK, RIN1, RAB11B, RAB42, RAB3C, RAB21, GORAB, KIF3A, RAB44, TSC2, RPH3AL, RAB4B, TBC1D15, DCTN1, RAB9B, RAB8A, RAB11FIP2, RAB4A, SV2A, RAB3IP, ACAP2, SDC1, GRIPAP1, GAPVD1, RASA1, RAB9A, OSBPL1A, RAB6A, DENND1B, FYCO1, TBC1D4, STX4, SNAP29, RAB13, RAB36, RAB10, ZWINT, SYTL3, HPS1, PRKACA, EXOC6, SNAP25, NAE1, TMF1, ICA1, RABEP2

Column: pone.0039469.s007.xls-Feuil1-Table_S6_Correlation_between_the_expression_of_the_deregulated_genes_and_of_the_differentiation_genes
Caption: than 1% for both tumor groups. The results are shown in Table 6 and **Table S6**  Pearson correlation (r) (and pValue) between the expression of different urothelial differentiation markers genes and the expression of genes listed in left column. Pearson correlation (r) (and pValue) between the expression of FOXA1, GRHL3, UPK1A/B, UPK2, UPK3A/B and the expression of genes listed in left column in 28 Ta G1/G2 (FGFR3-mutated) tumor samples and 63 T2–4 (FGFR3-non-mutated) tumor samples. Are highlighted (red corresponds to a correlation, green corresponds to an inverse correlation) when the two correlation values pass the thresholds: |r| >0.479 (pValue <1%) for the Ta G1G2 (FGFR3-mutated) group (28 samples) and |r| >0.323 (pValue <1%) for the T2–4 (FGFR3-non-mutated) group (63 samples).(XLS)  Click here for additional data file
Genes (50): UPK2, TBC1D4, RAB4A, RAB11FIP1, EEA1, SYTL1, P3H1, RAB11A, GRHL3, MYO5B, FOXA1, UPK1B, PIGR, MLPH, RAB27B, MICAL2, RAB27A, RAB20, RAB8B, MICAL1, SLC35G2, KIF20A, RAB38, ICA1, CAV1, RPH3AL, ANKRD27, RABGAP1L, RAB11FIP2, CASP1, UPK3B, MYO5C, ITGA5, RABAC1, STXBP1, RAB23, GCC2, ZWINT, RAB9A, TRAPPC1, RAB31, CD2AP, GNAL, UPK3A, RAB14, UPK1A, UNC13B, SDC1, TBC1D30, SYTL2

Column: pone.0039469.s005.xls-Feuil1-Unnamed_1
Caption: T2–4 tumor groups of both the FGFR3-non-mutated and mutated tumor pathways (Table 5 and **Table S4**)  Genes significantly up- or down-regulated in each Rab cluster for each tumor group of the two pathways. “D” (green) corresponds to a gene significantly down-regulated in the tumor samples, “U” (red) corresponds to a gene significantly up-regulated in the tumor samples. “% All genes” corresponds to the total number of genes up- or down-regulated within each tumor group. A binomial test was applied for each Rab cluster within each tumor group. The binomial test pValues <1% are highlighted in orange. “Absent” corresponds to a gene absent in the Affymetrix HG U133 Plus 2.0 DNA microarrays.(XLS)  Click here for additional data file
Genes (276): BICD2, TRPV5, RIN3, ESPN, MICALL1, APBA3, CTNNA1, SDCBP, INPP5B, RAB4A, CD2AP, ZFYVE27, MLPH, VPS52, VPS35, RAB43, RAB1B, RAB17, PRKCE, BLZF1, USO1, RABGAP1, PLIN3, RAB6C, RIMS2, NDRG1, ANKRD27, RASA1, TBXA2R, WDR38, RAB6B, CCP110, RAB44, FYCO1, RAB25, RAB3IL1, GOLGB1, SV2A, RAB31, DENND1C, PDE6D, RAB40C, BICD1, EVI5, GORAB, RAB11B, RAB3D, TRAPPC5, ZWINT, DYNLRB1, PI4KB, GAPVD1, PRKACA, ARL6IP5, RAB40A, GNAL, TBC1D2B, TBC1D15, PIK3R4, TMF1, TRAPPC3, PTGIR, TRAPPC4, RAB3C, TBC1D10C, RPH3A, COG6, GOLGA4, ODF2, RAD51, RAB15, GCC2, ERC1, DENND1A, RAB27A, OPTN, RABGAP1L, AKAP10, CASP1, SYN1, RABIF, SNAP25, PIK3CB, RAB23, UNC13B, WDR44, RAB18, PLEKHM2, RAB22A, YWHAQ, VCL, COG4, INPP5E, STX4, GNB1, PSEN2, DRC4, APPL1, RAB19, USP6, TBC1D17, RAB3A, EEA1, CEP290, PIK3R1, RAB3GAP2, RAB6A, GOPC, ATG12, SYTL5, TRAPPC1, TRPV6, GRIPAP1, ALS2, SYTL4, ACAP2, PEX5L, RAC1, RBSN, PCBP1, RILP, RABAC1, RAB35, TBC1D20, EXOC6, ALS2CL, RAB2B, NDE1, HPS4, RAB38, OCRL, RAB39B, MYO5B, CTBP1, ADRB2, RAB9A, RAB1A, GBF1, SYTL2, GOLGA5, RPH3AL, VIPAS39, RAB8B, RAB26, APPL2, HPS1, RAB14, PSEN1, HOOK1, RAB33B, REP15, CCZ1, RAB4B, RAB24, GMCL1, RABEPK, UNC13D, RIMS1, RAB36, RAB3IP, MAP4K2, MON1A, RAB13, DENND5A, STXBP1, CAV1, SNAP29, MICALL2, VPS29, LRRK2, RAB11FIP3, RAB40B, RIN2, KIF3A, PRKCA, SLC35G2, PIGR, RAB34, RAB21, DNAJC13, RAB11A, GORASP1, RAB42, EXPH5, RUFY1, RABEP1, RAB5B, TRAPPC9, TBC1D25, MYO5C, MADD, ARHGAP1, RAB20, RAB37, ITGB1, CTNNB1, RAB11FIP2, GAPDH, RNF115, VPS11, OSBPL1A, RAB3B, TRAPPC2, SMCHD1, VPS33B, RAB27B, SYP, RABGEF1, RAB7B, OTOF, PRKCI, ICA1, PSMA7, ANKFY1, RUSC2, RAB11FIP1, TSC2, RAB12, TRAPPC10, MYRIP, RABEP2, EVI5L, DYNC1LI1, VPS39, TBC1D10A, RAB5C, VPS26A, GOLGA1, RAB11FIP4, MICAL3, RAB11FIP5, MT3, USP6NL, PRKAR2A, TBC1D7, RAB8A, TBC1D4, RAB7A, PIK3C3, ITGA5, SUN2, KIF20A, RAB9B, NSF, GOLGA2, P3H1, GNG2, ABCB1, ATG16L1, SYTL3, NAE1, PRKG2, AGTR1, TGOLN2, RAB33A, TBC1D30, RAB30, MICAL2, PIN1, RAB10, RIN1, RAB32, F8A1, SDC1, ATG5, MICAL1, DENND1B, RAB5A, TBC1D3B, MYO5A, RAB2A, OSGIN2, DCTN1, SYTL1, RAB3GAP1, RAB41
